Source: Rummagene, which extracts columns of genes from supplementary tables. Genes are given as human symbols even where the study used another organism, and not in the table's order.

Genes (6): BAG6 GPANK1 PRB3 CLIC1 MSH5 C6orf47
Column: 41598_2021_Article_83316.nxml--Parameter_group
Caption: vulgaris and /or thiamine on hematological parameters of rats are shown in (Tables 3, **4**)  Leukogram changes in the blood of normal control and different treated rat groupsG1G2G3G4G5G6G7G8

Paper: PMC7887200
